Paper: PMC8248162 (part 1 of 2)
Source: Rummagene, which extracts columns of genes from supplementary tables. Genes are given as human symbols even where the study used another organism, and not in the table's order.

Column: ALZ-17-984-s006.tsv--source; ALZ-17-984-s019.tsv--source
Caption: Supplementary information  Click here for additional data file
Genes (158): ACIN1, ALYREF, AQR, BCAS2, BUD31, CCAR1, CCDC12, CD2BP2, CDC5L, COLEC12, CPSF1, CPSF2, CPSF3, CPSF7, CRNKL1, CSTF1, CSTF2, CSTF3, CTNNBL1, CWC15, DDX23, DDX42, DDX46, DDX5, DHX15, DHX16, DHX38, DHX8, DHX9, DNAJC8, EFTUD2, EIF4A3, FUS, GTF2F1, GTF2F2, HNRNPA2B1, HNRNPA3, HNRNPC, HNRNPD, HNRNPF, HNRNPH1, HNRNPK, HNRNPL, HNRNPM, HNRNPR, HNRNPU, HNRNPUL1, HSPA1L, HSPA2, HSPA8, LSM2, LSM3, LSM4, LSM5, LSM6, LSM8, MAGOH, MAGOHB, NCBP1, NCBP2, NUDT21, PAPOLA, PCBP2, PCF11, PDCD7, PHF5A, PLRG1, POLR2A, POLR2B, POLR2C, POLR2D, POLR2E, POLR2F, POLR2G, POLR2I, POLR2J, POLR2K, POLR2L, PPIE, PPIH, PPIL1, PQBP1, PRPF19, PRPF3, PRPF31, PRPF38A, PRPF38B, PRPF4, PRPF40A, PRPF40B, PRPF8, PTBP1, PUF60, RBM17, RBM22, RBM25, RBM5, RBM8A, RBMX, RNPS1, SART1, SF3A1, SF3A2, SF3A3, SF3B1, SF3B2, SF3B3, SF3B4, SF3B6, SLU7, SMC1A, SMNDC1, SNRNP200, SNRNP25, SNRNP27, SNRNP35, SNRNP40, SNRNP48, SNRNP70, SNRPA, SNRPA1, SNRPB, SNRPB2, SNRPC, SNRPD1, SNRPD2, SNRPD3, SNRPE, SNRPF, SNRPG, SNU13, SRRM1, SRSF1, SRSF10, SRSF11, SRSF3, SRSF4, SRSF5, SRSF6, SRSF7, SRSF9, SUGP1, SYF2, TCERG1, THOC1, THOC2, TRA2A, TRA2B, TXNL4A, U2AF2, U2SURP, UPF3B, USP39, WBP11, XAB2, YBX1, ZMAT2, ZMAT5

Column: ALZ-17-984-s010.tsv--gene_symbol
Caption: Supplementary information  Click here for additional data file
Genes (1082): AASS, ABCA8, ABCB8, ABCC10, ABCC5, ABCD4, ABTB2, ACACB, ACAD8, ACADVL, ACAP2, ACAP3, ACIN1, ACSBG1, ACSL1, ACSL6, ACSS1, ACTN1, ACTN4, ACTR1B, ADAMTS1, ADAMTS10, ADAMTS9, ADAR, ADARB2, ADD1, ADGRB1, ADGRG1, ADRM1, ADSS2, AFDN, AGAP3, AGRN, AHDC1, AIFM3, AIG1, AKT1, AKT2, ALDH1L1, AMPD3, ANAPC16, ANAPC2, ANAPC5, ANGEL1, ANK3, ANKDD1A, ANKH, ANKRD10, ANKRD13A, ANKRD13D, ANKRD9, ANKS1A, ANO8, ANXA3, ANXA6, AP1S2, AP2A1, AP3D1, APBB3, APPL2, ARAP1, ARFGAP1, ARFGAP2, ARGLU1, ARHGAP23, ARHGEF1, ARHGEF10, ARHGEF17, ARHGEF2, ARHGEF26, ARHGEF4, ARHGEF40, ARHGEF7, ARPP21, ARRB2, ARRDC1, ARRDC2, ARSA, ARVCF, ASB6, ASH2L, ASPHD1, ATAD3B, ATG16L2, ATG4B, ATL2, ATM, ATOSA, ATP11A, ATP11B, ATP13A4, ATP6V1D, ATP8A1, ATP8B2, ATXN7L2, AUP1, AZGP1, B3GAT3, B4GALNT4, BACE1, BAIAP3, BAZ2B, BBS10, BCAN, BCAR1, BCAT2, BCL6, BEGAIN, BIN1, BIRC2, BLTP1, BRD2, BRD8, BRSK1, BRSK2, BRWD1, BTBD8, BTNL9, BUB3, C11orf58, C1orf52, C2orf72, C4A, CAD, CALCOCO1, CALCOCO2, CAMTA2, CAPN10, CAPN2, CAPN7, CARD19, CARMIL2, CASC3, CASKIN1, CBX7, CC2D1B, CCAR2, CCDC136, CCDC82, CCNB1IP1, CCNL1, CCNL2, CCNT2, CCP110, CD47, CD59, CD74, CDC16, CDC25B, CDC42BPA, CDC42BPB, CDC42SE1, CDK10, CDK17, CDK18, CDK5RAP2, CDKL5, CELF1, CELSR2, CEP57, CEP95, CERS2, CGGBP1, CGREF1, CHCHD10, CHDH, CHI3L1, CHKA, CHORDC1, CHPF2, CHTOP, CIBAR1, CIC, CIT, CIZ1, CLCN7, CLDN10, CLIP4, CLK2, CLMN, CLNS1A, CLUH, CMBL, CMTM5, CNDP1, CNDP2, CNOT12, CNOT3, CNOT4, CNTN2, COA5, COL16A1, COL5A3, COLGALT1, COPB2, COQ9, CORO1B, CORO1C, CP, CPNE1, CPSF6, CPSF7, CPT1C, CRB2, CREB5, CRELD1, CROCC, CRTC1, CRY2, CSAD, CSF3R, CSNK1E, CSPG5, CSTPP1, CTBP1, CTC1, CTDSP1, CTNNA1, CTSD, CTSL, CTTN, CUEDC1, CUL4B, CUL9, CYB5R3, CYBC1, CYTH1, DAPK1, DAZAP1, DCAF16, DCAF5, DCTN3, DDIT4, DDX42, DEF8, DEK, DENND11, DENND3, DENND4B, DGCR6, DGKQ, DGKZ, DGLUCY, DHX30, DICER1, DIP2A, DLL1, DLST, DMPK, DMTF1, DNAJC21, DNM1, DNM2, DOCK10, DOCK3, DOCK4, DOCK5, DOCK9, DOT1L, DPH1, DPY30, DST, DTNA, DUSP7, DUT, DZIP3, E2F4, EBF4, ECHDC2, ECPAS, EDC4, EEF1D, EFEMP2, EGFL7, EHMT1, EIF2B1, EIF2S3, EIF3B, EIF3G, ELL2, ELN, ELP1, EML3, ENGASE, ENTPD2, ENTPD6, ENTREP1, EPN2, EPS15L1, ERBB3, ERCC1, ERCC3, ERGIC3, ETFDH, EVL, EXOC7, EXOSC10, EZH1, FAAH, FAHD2A, FAHD2B, FAM120A, FAM120B, FAM13C, FAM193B, FAM53C, FAM91A1, FAN1, FAR1, FARP1, FASTKD4, FBRS, FBRSL1, FBXL5, FGFR1OP2, FGFR3, FHIP1B, FHIP2B, FKBP2, FMNL2, FNBP4, FOS, FOXRED1, FRMD4B, FRYL, FUBP1, FUS, FXR1, FYRD1, GAA, GABBR1, GAK, GAL3ST1, GANAB, GAS6, GATAD1, GATD1, GATM, GBA2, GCA, GDPD1, GFPT2, GGA1, GGCX, GINM1, GIPC1, GLB1L2, GLT8D1, GLUL, GNAI2, GOLGA1, GOLGA2, GOLGA3, GPI, GPR108, GPR137, GPR137B, GPSM1, GRAMD2B, GRIA2, GRIN2C, GRIPAP1, GRN, GSN, GSS, GSTA4, GSTM4, GTPBP1, GTPBP2, GTPBP6, H2AZ2, H2BC21, HAP1, HARS1, HBP1, HDAC1, HDAC3, HDAC7, HDLBP, HECTD4, HECW1, HEPACAM, HERC3, HERC4, HERPUD1, HERPUD2, HES1, HEXD, HGS, HIBCH, HID1, HIF3A, HIP1R, HMBOX1, HMGB1, HMGN3, HNRNPA2B1, HNRNPA3, HNRNPH1, HNRNPH3, HNRNPL, HNRNPU, HOOK2, HP1BP3, HSD17B12, HYAL2, ID2, ID3, IER2, IFFO1, IFI16, IFI44, IFITM2, IFRD1, IFT172, IFT20, IGSF9B, IKBKB, IL17RB, ILKAP, IMPDH2, INF2, ING5, INPP1, INPP5B, INPP5D, INPP5E, INPPL1, INTS1, INTS10, IPO13, IPO8, IQGAP1, IST1, ITGA7, IVNS1ABP, IZUMO4, JADE2, JAG2, JAK3, JAKMIP3, JAM3, KANSL1L, KAT2B, KATNBL1, KATNIP, KCNAB1, KCNIP3, KCNT1, KCTD6, KDM5C, KDM6A, KIAA0319L, KIAA0930, KIAA1755, KIF19, KLC1, KLC2, KLC4, KLF15, KLF2, KLHL22, KMT2E, KSR1, KTN1, L3MBTL1, LAMA5, LAMB2, LAMP2, LARP7, LARS1, LEMD2, LGI1, LGI4, LMBR1L, LMNA, LONP1, LPCAT4, LPIN1, LRPAP1, LRRC14, LRRC41, LRRFIP2, LRSAM1, LSS, LTBP3, LTBP4, LTO1, LZTR1, LZTS2, MACF1, MADD, MAGI1, MAML1, MAN1B1, MAN2A1, MAN2A2, MAN2C1, MAP1LC3A, MAP2K7, MAP4K5, MAP7, MAPK11, MAPK12, MAPKBP1, MARCHF5, MARCHF7, MARK3, MAST3, MAT2A, MATN2, MAU2, MBD1, MBD6, MBTPS1, MCF2L, MCF2L2, MCM3AP, MCRIP2, MDM4, MEAF6, MED12, MED16, MED24, MED25, MEGF10, MEPCE, MERTK, METTL26, MFGE8, MGAT1, MGAT4B, MGRN1, MGST3, MIA3, MIB2, MICAL1, MICAL3, MICALL2, MIDEAS, MINDY1, MINK1, MKNK2, MLLT6, MLXIP, MMS19, MNT, MON2, MORC3, MPDZ, MPRIP, MPV17, MRAS, MROH1, MRPL32, MRPS15, MRPS5, MSANTD4, MSH2, MSI2, MSL2, MTA1, MTA2, MTHFR, MTMR4, MTSS2, MTUS1, MUS81, MXD4, MXRA8, MYG1, MYO15B, MYO18A, MYO6, MYO9B, MZT2A, NAA16, NAB2, NADK, NADSYN1, NAE1, NAGK, NARF, NASP, NAXD, NBEAL2, NCAPH2, NCBP1, NCKAP5L, NDOR1, NDRG1, NDRG2, NDUFV1, NEIL1, NELFA, NEURL4, NFASC, NFKB2, NFKBIA, NHLRC3, NIPBL, NISCH, NMT1, NOL8, NONO, NOTCH4, NOXA1, NPDC1, NPL, NR1D1, NRBP1, NRBP2, NRDC, NSUN2, NT5C2, NT5DC1, NTM, NUB1, NUMA1, NUMB, NUMBL, NUPR1, OBSL1, ODF2, ODF2L, OGFR, OSBPL2, OSBPL7, OTUB1, OTUD5, PACS2, PADI2, PALD1, PAN2, PANK4, PAPLN, PAPOLA, PARP6, PAXBP1, PBX1, PBX2, PCED1A, PCID2, PCIF1, PCMTD2, PCNT, PCSK6, PDAP1, PDCD6IP, PDE1C, PDE2A, PDE4DIP, PDE6B, PDE8A, PDGFA, PDGFRB, PDHA1, PDIA6, PDLIM7, PDXK, PER1, PEX5L, PEX6, PFKFB3, PFKL, PFKP, PGS1, PHB2, PHC1, PHF1, PHF11, PHF14, PHF19, PHF2, PHF8, PHLDA3, PHLDB1, PHYHD1, PHYKPL, PIAS4, PICALM, PIDD1, PIEZO1, PIEZO2, PIGG, PIGQ, PKD1, PLA2G6, PLCG1, PLEC, PLEKHA6, PLEKHG5, PLEKHH1, PLSCR1, PLXNA1, PLXNA3, PLXNB1, PLXNB2, PLXNB3, PLXND1, PMPCB, PNPLA2, PNPLA6, PNRC1, POGZ, POLRMT, POMGNT1, PON2, PPIL2, PPM1B, PPM1K, PPP1R11, PPP1R26, PPP6R1, PPP6R2, PPWD1, PRKCZ, PRKX, PRMT2, PRODH, PRPSAP1, PRRC2B, PRRC2C, PRUNE2, PSIP1, PSMB7, PSMC3, PSMC5, PTCD3, PTDSS2, PTH1R, PTK2, PTPDC1, PTPN1, PTPN23, PTPRD, PTPRN, PXK, PXN, QTRT1, R3HDM2, RAB18, RAB34, RABL6, RAF1, RAI1, RALGAPA1, RALGDS, RALY, RANBP3L, RANGAP1, RAPGEF3, RASA1, RASSF4, RBBP4, RBBP6, RBCK1, RBL2, RBM10, RBM17, RBM19, RBM26, RBM39, RBM5, RCBTB1, RCOR3, RELA, RENBP, REPS1, RER1, RESF1, RGR, RGS1, RGS12, RHBDF2, RHOC, RHOQ, RHPN1, RIC3, RIPOR1, RMDN1, RNF10, RNF114, RNF130, RNF146, RNF149, RNF166, RNF208, RNF215, RNF44, RNH1, RNPC3, ROGDI, RPAIN, RPL28, RPL31, RPS6KA4, RRAGB, RSRC2, RTKN, RUBCN, RUFY1, RUFY3, RUNDC3A, RXRA, RYR3, SAFB2, SALL3, SAP30BP, SAT1, SBF1, SCARB1, SCRIB, SEC11C, SEC24C, SECISBP2, SELENOO, SEMA4B, SEMA4C, SEMA4D, SENP5, SEPTIN10, SEPTIN11, SEPTIN8, SEPTIN9, SERPINI1, SETD5, SF1, SFPQ, SFXN1, SGSM2, SH3YL1, SHANK3, SHC1, SHC2, SHKBP1, SHROOM1, SIDT2, SIK3, SIN3B, SIPA1, SIPA1L1, SIRAL2, SIRT2, SIRT7, SLC11A1, SLC13A3, SLC15A2, SLC22A23, SLC25A18, SLC25A27, SLC25A29, SLC25A3, SLC25A37, SLC25A48, SLC26A11, SLC2A5, SLC35F5, SLC35H1, SLC39A10, SLC3A2, SLC45A3, SLC5A6, SLC6A12, SLC6A9, SLCO1C1, SLCO4A1, SMARCA1, SMARCB1, SMARCD2, SMG9, SMPD4, SMTN, SNRNP70, SORBS3, SOX13, SPACA6, SPAG9, SPART, SPCS1, SPEG, SPG11, SPG7, SPIDR, SPRED2, SPTBN1, SPTLC1, SQSTM1, SRCIN1, SREBF1, SRGAP2, SRPK2, SRRM2, SRRT, SRSF10, SRSF11, SRSF3, SRSF5, SRSF6, SSH3, STAB1, STAG3, STARD3, STAT2, STIM1, STK11IP, STK25, STON2, STRADB, STRIP1, STRN4, STX5, SUGP1, SUN1, SUPT6H, SYMPK, SYNGAP1, SYNGR2, SYT7, SZT2, TAMALIN, TAOK2, TAX1BP1, TBC1D10B, TBC1D13, TBC1D17, TBC1D9B, TCEA2, TCERG1, TCF12, TCF25, TCHP, TFEB, THNSL2, THOC1, THRA, TIE1, TIMM44, TJAP1, TJP1, TJP2, TLN1, TM2D1, TMC6, TMC8, TMCC1, TMED4, TMEM106C, TMEM129, TMEM132A, TMEM184B, TMEM273, TMEM43, TMEM63A, TMEM63B, TMEM98, TMPRSS5, TNIK, TNK2, TOM1L2, TOP2B, TOP3A, TP53BP1, TPD52L2, TPM1, TPP2, TPRA1, TRA2A, TRA2B, TRAF1, TRAF3IP2, TRAF4, TRAK1, TRAPPC12, TRIM27, TRIM47, TRIM65, TRIM9, TRIP10, TRIP6, TSC1, TSC2, TSC22D1, TSHZ1, TSPOAP1, TTBK1, TTC17, TTC19, TTC7A, TTLL7, TTYH1, TTYH2, TTYH3, TUBG2, TUBGCP2, TUG1, TYK2, TYRO3, U2SURP, UBA1, UBA3, UBA6, UBAC1, UBAP2L, UBE2D3, UBE2G2, UBE2I, UBE2Z, UBE3B, UBE4A, UBR4, UBR5, UCKL1, ULK1, ULK3, UNC13B, UNC45A, UNC50, UNC5B, UNK, UPF3A, UQCC1, UQCRC2, USP19, USP21, USP48, USP54, VARS2, VGLL4, VPS13C, VPS16, VPS51, VPS52, VPS9D1, WDR18, WDR19, WDR5, WDR59, WDR6, WHRN, WNK2, WRNIP1, XAF1, XPO1, XPO6, YIF1B, YTHDC1, YY1AP1, ZBED5, ZC3H11A, ZDHHC11, ZDHHC11B, ZDHHC8, ZFAND5, ZFC3H1, ZFP36, ZFP36L1, ZFP36L2, ZFTRAF1, ZFYVE16, ZFYVE21, ZKSCAN1, ZMAT1, ZMYM3, ZMYND8, ZNF207, ZNF276, ZNF280D, ZNF302, ZNF318, ZNF320, ZNF326, ZNF397, ZNF445, ZNF471, ZNF532, ZNF652, ZNF91, ZSWIM6, ZSWIM8, ZXDC, ZYX

Column: ALZ-17-984-s017.tsv--genename
Caption: Supplementary information  Click here for additional data file
Genes (1378): AARS1, AASS, ABCA2, ABCA8, ABCB8, ABCC10, ABCC5, ABCD4, ABCF2, ABTB2, ACACB, ACAD8, ACADS, ACADVL, ACAP2, ACAP3, ACIN1, ACSBG1, ACSF2, ACSL1, ACSL6, ACSS1, ACTL6B, ACTN1, ACTN2, ACTN4, ACTR1B, ADAM15, ADAMTS1, ADAMTS10, ADAMTS9, ADAR, ADARB2, ADD1, ADGRB1, ADGRG1, ADHFE1, ADORA3, ADRM1, ADSS2, AFDN, AFMID, AGAP3, AGRN, AHDC1, AIFM3, AIG1, AKAP9, AKT1, AKT2, ALDH1L1, AMPD3, ANAPC16, ANAPC2, ANAPC5, ANGEL1, ANK3, ANKDD1A, ANKH, ANKRD10, ANKRD13A, ANKRD13D, ANKRD9, ANKS1A, ANO8, ANXA3, ANXA6, AOPEP, AP1S2, AP2A1, AP3D1, APBB3, APC2, APPL2, ARAP1, ARFGAP1, ARFGAP2, ARFRP1, ARGLU1, ARHGAP21, ARHGAP23, ARHGEF1, ARHGEF10, ARHGEF17, ARHGEF2, ARHGEF26, ARHGEF4, ARHGEF40, ARHGEF7, ARPP21, ARRB2, ARRDC1, ARRDC2, ARSA, ART3, ARVCF, ASB6, ASH2L, ASIC1, ASIC3, ASNS, ASPDH, ASPHD1, ASPSCR1, ATAD3B, ATF6B, ATG16L2, ATG4B, ATL2, ATM, ATOSA, ATP11A, ATP11B, ATP13A4, ATP5ME, ATP5PF, ATP6V1D, ATP8A1, ATP8B2, ATXN7L2, AUP1, AZGP1, B3GAT3, B4GALNT4, BACE1, BAIAP2, BAIAP3, BAZ2B, BBS10, BCAN, BCAR1, BCAT2, BCL6, BEGAIN, BEST1, BIN1, BIRC2, BLTP1, BOP1, BRD2, BRD8, BRD9, BRSK1, BRSK2, BRWD1, BSN, BTBD2, BTBD8, BTNL9, BUB3, C11orf58, C12orf76, C1orf162, C1orf52, C2orf72, C4A, C8orf82, CA4, CABP1, CACNA1A, CACNA1B, CACNG7, CAD, CALCOCO1, CALCOCO2, CAMTA2, CAPN10, CAPN2, CAPN7, CAPS, CARD19, CARM1, CARMIL2, CARNS1, CASC3, CASKIN1, CBX7, CC2D1B, CCAR1, CCAR2, CCDC136, CCDC66, CCDC82, CCDC88A, CCNB1IP1, CCNL1, CCNL2, CCNT2, CCP110, CD22, CD47, CD59, CD74, CD82, CDC14B, CDC16, CDC25B, CDC34, CDC42BPA, CDC42BPB, CDC42SE1, CDH24, CDK10, CDK17, CDK18, CDK19, CDK5RAP2, CDKL5, CELF1, CELSR2, CEP57, CEP95, CERS2, CFLAR, CGGBP1, CGREF1, CHCHD10, CHD5, CHDH, CHI3L1, CHKA, CHORDC1, CHPF2, CHTOP, CIBAR1, CIC, CIT, CIZ1, CKMT1A, CLCN7, CLDN10, CLDN15, CLIP4, CLK2, CLMN, CLNS1A, CLUH, CMBL, CMTM5, CNDP1, CNDP2, CNOT12, CNOT3, CNOT4, CNTN2, COA5, COL16A1, COL4A5, COL5A3, COL9A3, COLGALT1, COPB2, COPG2, COQ9, CORO1A, CORO1B, CORO1C, CORO2B, CP, CPNE1, CPNE2, CPOX, CPSF1, CPSF6, CPSF7, CPT1C, CRB2, CREB5, CRELD1, CREM, CROCC, CRTC1, CRY2, CSAD, CSF3R, CSNK1E, CSPG5, CSRNP2, CSTPP1, CTBP1, CTC1, CTDSP1, CTNNA1, CTSA, CTSD, CTSL, CTTN, CUEDC1, CUL4B, CUL9, CXXC1, CYB5R3, CYBC1, CYP46A1, CYTH1, D2HGDH, DAPK1, DAPK3, DAZAP1, DBN1, DCAF16, DCAF5, DCLK2, DCTN3, DDB1, DDIT4, DDX42, DEF8, DEK, DENND11, DENND3, DENND4B, DENND4C, DGCR6, DGKQ, DGKZ, DGLUCY, DHX30, DICER1, DIP2A, DLL1, DLST, DMAC2L, DMPK, DMTF1, DNAJB1, DNAJB6, DNAJC21, DNM1, DNM2, DNMT3A, DOCK10, DOCK3, DOCK4, DOCK5, DOCK9, DOT1L, DPF1, DPF2, DPH1, DPP7, DPY30, DPYSL4, DSCAM, DST, DTNA, DTX4, DUSP7, DUT, DYNC2I1, DYNC2LI1, DZIP3, E2F4, EBF4, ECHDC2, ECPAS, EDC4, EEF1D, EFEMP2, EFNA1, EGFL7, EHMT1, EIF2AK4, EIF2B1, EIF2S3, EIF3B, EIF3G, EIF5A, ELL2, ELN, ELP1, EML2, EML3, ENGASE, ENOSF1, ENTPD2, ENTPD6, ENTR1, ENTREP1, EPN2, EPS15L1, ERBB3, ERCC1, ERCC3, ERGIC3, ETFDH, EVL, EXOC7, EXOSC10, EXTL1, EZH1, FAAH, FAHD2A, FAHD2B, FAM120A, FAM120B, FAM13C, FAM193B, FAM53C, FAM91A1, FAN1, FAR1, FARP1, FASTKD4, FBRS, FBRSL1, FBXL5, FCHO1, FGF17, FGFR1OP2, FGFR2, FGFR3, FHIP1B, FHIP2B, FKBP2, FKBP4, FKBP5, FLYWCH1, FMNL2, FN3K, FNBP4, FNDC4, FNDC5, FOS, FOXRED1, FRMD4B, FRYL, FSD1, FTCD, FUBP1, FUS, FXR1, FXYD7, FYRD1, GAA, GABBR1, GADD45G, GAK, GAL3ST1, GALNT15, GALNT16, GANAB, GAS6, GATAD1, GATD1, GATM, GBA2, GCA, GDPD1, GFPT2, GGA1, GGCX, GGT5, GIGYF1, GINM1, GIPC1, GLB1L2, GLT8D1, GLUL, GMPR2, GNAI2, GOLGA1, GOLGA2, GOLGA3, GPC1, GPI, GPR108, GPR137, GPR137B, GPR153, GPSM1, GRAMD1A, GRAMD2B, GRIA2, GRIN2C, GRIPAP1, GRN, GSN, GSS, GSTA4, GSTM4, GTF3C5, GTPBP1, GTPBP2, GTPBP6, GYS1, H2AZ2, H2BC21, HAP1, HAPLN2, HARS1, HBP1, HDAC1, HDAC3, HDAC7, HDLBP, HECTD4, HECW1, HEPACAM, HEPH, HERC3, HERC4, HERPUD1, HERPUD2, HES1, HEXD, HGS, HIBCH, HID1, HIF3A, HIP1R, HMBOX1, HMGB1, HMGN3, HNRNPA2B1, HNRNPA3, HNRNPH1, HNRNPH3, HNRNPL, HNRNPU, HOOK2, HP1BP3, HSD17B12, HSF4, HSP90B1, HYAL2, ICAM5, ID2, ID3, IDUA, IER2, IFFO1, IFI16, IFI44, IFITM2, IFRD1, IFT172, IFT20, IGSF9B, IKBKB, IL17RB, ILKAP, IMPDH1, IMPDH2, INF2, ING5, INPP1, INPP5A, INPP5B, INPP5D, INPP5E, INPPL1, INSIG1, INTS1, INTS10, INTS11, IP6K2, IPO13, IPO8, IQGAP1, IRF3, IRF7, IST1, ITGA7, ITGAX, IVNS1ABP, IZUMO4, JADE2, JAG2, JAK3, JAKMIP3, JAM3, JMJD6, KANSL1L, KAT2B, KAT8, KATNBL1, KATNIP, KCNAB1, KCNC1, KCNC3, KCNIP2, KCNIP3, KCNJ11, KCNQ2, KCNT1, KCTD17, KCTD6, KDM3A, KDM5C, KDM6A, KDM6B, KIAA0319L, KIAA0930, KIAA1755, KIF19, KLC1, KLC2, KLC4, KLF15, KLF2, KLHL22, KMT2E, KSR1, KTN1, L1CAM, L3MBTL1, L3MBTL2, LAMA5, LAMB2, LAMP2, LARP7, LARS1, LAS1L, LAT2, LDB3, LDHD, LDLRAP1, LEMD2, LGI1, LGI4, LMBR1L, LMNA, LONP1, LPCAT4, LPIN1, LRPAP1, LRRC14, LRRC41, LRRFIP2, LRSAM1, LSS, LTBP3, LTBP4, LTO1, LZTR1, LZTS2, MACF1, MADD, MAGI1, MAML1, MAN1B1, MAN2A1, MAN2A2, MAN2C1, MAP1LC3A, MAP2K7, MAP3K10, MAP4K5, MAP6, MAP7, MAPK11, MAPK12, MAPKBP1, MARK3, MAST3, MAT2A, MATK, MATN2, MAU2, MBD1, MBD6, MBTPS1, MCF2L, MCF2L2, MCM3AP, MCRIP2, MDM4, MEAF6, MED12, MED16, MED24, MED25, MEF2D, MEGF10, MEIS3, MEPCE, MERTK, METTL26, MFGE8, MFSD2A, MGAT1, MGAT4B, MGAT5B, MGRN1, MGST3, MIA3, MIB2, MICAL1, MICAL3, MICALL2, MIDEAS, MIGA2, MINDY1, MINK1, MKNK2, MLF2, MLLT6, MLST8, MLXIP, MLXIPL, MMP17, MMS19, MNT, MON2, MORC3, MPDZ, MPRIP, MPV17, MRAS, MROH1, MRPL32, MRPS15, MRPS5, MSANTD4, MSH2, MSI2, MSL2, MTA1, MTA2, MTHFR, MTMR4, MTSS2, MTUS1, MUS81, MVD, MXD4, MXRA8, MYBBP1A, MYG1, MYH7B, MYL5, MYO15B, MYO18A, MYO6, MYO9B, MZT2A, N4BP2L2, NAA16, NAB2, NADK, NADSYN1, NAE1, NAGK, NARF, NASP, NAXD, NBEAL2, NBPF1, NCAPH2, NCBP1, NCBP3, NCDN, NCKAP5L, NCOR2, NDOR1, NDRG1, NDRG2, NDUFS3, NDUFS7, NDUFV1, NECAB2, NEIL1, NELFA, NEURL4, NFASC, NFKB2, NFKBIA, NGEF, NHLRC3, NIPBL, NIPSNAP3A, NISCH, NKAIN4, NKX6-2, NMT1, NOL8, NONO, NOP58, NOTCH4, NOXA1, NPDC1, NPL, NPLOC4, NPRL3, NR1D1, NRBP1, NRBP2, NRDC, NSUN2, NT5C2, NT5DC1, NTM, NUB1, NUDT16, NUMA1, NUMB, NUMBL, NUP188, NUPR1, OBSL1, ODF2, ODF2L, OGDHL, OGFOD1, OGFR, OSBPL2, OSBPL7, OSGEP, OTUB1, OTUD5, P4HB, PACS2, PADI2, PALD1, PAN2, PANK4, PAPLN, PAPOLA, PARP6, PARP8, PAXBP1, PBX1, PBX2, PCBP2, PCED1A, PCID2, PCIF1, PCM1, PCMTD2, PCNT, PCSK6, PDAP1, PDCD6IP, PDE1C, PDE2A, PDE4DIP, PDE6B, PDE8A, PDGFA, PDGFRB, PDHA1, PDIA2, PDIA6, PDLIM7, PDXDC1, PDXK, PER1, PEX5L, PEX6, PFKFB3, PFKL, PFKP, PGAP6, PGS1, PHB2, PHC1, PHF1, PHF10, PHF11, PHF14, PHF19, PHF2, PHF8, PHKG2, PHLDA3, PHLDB1, PHYHD1, PHYKPL, PI16, PIAS4, PICALM, PICK1, PIDD1, PIEZO1, PIEZO2, PIGG, PIGQ, PIH1D1, PIK3C2B, PITPNM2, PKD1, PKDCC, PLA2G6, PLCG1, PLEC, PLEKHA6, PLEKHG5, PLEKHH1, PLIN5, PLLP, PLOD3, PLPP2, PLPPR2, PLSCR1, PLXNA1, PLXNA3, PLXNB1, PLXNB2, PLXNB3, PLXND1, PMPCB, PNCK, PNPLA2, PNPLA6, PNPLA7, PNRC1, POGZ, POLD2, POLR2F, POLRMT, POMGNT1, PON2, PPFIA4, PPIL2, PPM1B, PPM1K, PPP1R11, PPP1R12C, PPP1R26, PPP6R1, PPP6R2, PPWD1, PRKCZ, PRKX, PRMT1, PRMT2, PRODH, PRPF8, PRPSAP1, PRRC2B, PRRC2C, PRUNE2, PSIP1, PSMB7, PSMC3, PSMC5, PTCD3, PTDSS2, PTGDS, PTH1R, PTK2, PTK2B, PTOV1, PTPDC1, PTPN1, PTPN18, PTPN23, PTPRD, PTPRN, PXK, PXN, QTRT1, R3HDM2, RAB11FIP5, RAB18, RAB34, RABL6, RAF1, RAI1, RALGAPA1, RALGDS, RALY, RANBP3L, RANGAP1, RAPGEF3, RASA1, RASAL1, RASGRF1, RASL10A, RASSF4, RBBP4, RBBP6, RBCK1, RBL2, RBM10, RBM17, RBM19, RBM26, RBM39, RBM5, RBM6, RCBTB1, RCOR3, RELA, RENBP, REPS1, RER1, RESF1, RGR, RGS1, RGS12, RHBDF2, RHOC, RHOQ, RHPN1, RIC3, RILPL1, RIPOR1, RMDN1, RNF10, RNF114, RNF130, RNF146, RNF149, RNF166, RNF208, RNF215, RNF4, RNF44, RNH1, RNPC3, ROGDI, RPAIN, RPL28, RPL31, RPS6KA4, RRAGB, RRP1, RSAD1, RSRC2, RTKN, RUBCN, RUFY1, RUFY3, RUNDC3A, RXRA, RYR1, RYR3, SAFB2, SALL3, SAP30BP, SART1, SAT1, SBF1, SCAMP3, SCAMP4, SCARB1, SCN1B, SCNN1D, SCPEP1, SCRIB, SEC11C, SEC24C, SECISBP2, SELENOO, SEMA4B, SEMA4C, SEMA4D, SENP5, SERPINB6, SERPINH1, SERPINI1, SETD5, SF1, SFPQ, SFXN1, SGSM2, SH2B1, SH3GL3, SH3TC2, SH3YL1, SHANK3, SHC1, SHC2, SHKBP1, SHROOM1, SIDT2, SIK3, SIN3B, SIPA1, SIPA1L1, SIRAL2, SIRT2, SIRT7, SLC11A1, SLC13A3, SLC15A2, SLC22A17, SLC22A23, SLC25A18, SLC25A27, SLC25A29, SLC25A3, SLC25A37, SLC25A48, SLC26A11, SLC27A1, SLC2A5, SLC35F5, SLC35H1, SLC39A10, SLC3A2, SLC45A3, SLC5A11, SLC5A6, SLC6A12, SLC6A7, SLC6A9, SLCO1A2, SLCO1C1, SLCO4A1, SLF2, SMARCA1, SMARCB1, SMARCD2, SMG9, SMPD4, SMTN, SNRNP70, SNX1, SORBS3, SOX13, SPACA6, SPAG9, SPART, SPCS1, SPEG, SPEN, SPG11, SPG7, SPHK2, SPIDR, SPINDOC, SPRED2, SPTBN1, SPTBN4, SPTLC1, SQSTM1, SRCIN1, SREBF1, SRGAP2, SRPK2, SRRM2, SRRM3, SRRT, SRSF10, SRSF11, SRSF3, SRSF5, SRSF6, SSH3, ST18, STAB1, STAG3, STARD3, STAT2, STIM1, STIM2, STK11IP, STK25, STON2, STOX1, STRADB, STRIP1, STRN4, STX5, STXBP3, SUGP1, SUN1, SUPT5H, SUPT6H, SYMPK, SYNGAP1, SYNGR2, SYT7, SZT2, TAB1, TAMALIN, TAOK2, TAX1BP1, TBC1D10B, TBC1D13, TBC1D17, TBC1D9B, TCEA2, TCERG1, TCF12, TCF25, TCFL5, TCHP, TECR, TFEB, THAP4, THNSL2, THOC1, THRA, TIE1, TIMM44, TJAP1, TJP1, TJP2, TLE5, TLN1, TM2D1, TMC6, TMC8, TMCC1, TMED4, TMEM106C, TMEM129, TMEM132A, TMEM145, TMEM165, TMEM178A, TMEM179, TMEM184B, TMEM214, TMEM235, TMEM273, TMEM43, TMEM63A, TMEM63B, TMEM98, TMPRSS5, TNIK, TNK2, TNS2, TOM1L2, TOP2B, TOP3A, TP53BP1, TPD52L2, TPGS2, TPM1, TPM4, TPP2, TPRA1, TPRN, TRA2A, TRA2B, TRABD, TRAF1, TRAF3IP2, TRAF4, TRAK1, TRAPPC12, TRAPPC3, TRIM27, TRIM47, TRIM62, TRIM65, TRIM9, TRIP10, TRIP6, TRMT2A, TRMU, TRPC4AP, TRUB2, TSC1, TSC2, TSC22D1, TSC22D4, TSHZ1, TSPOAP1, TSSC4, TTBK1, TTC17, TTC19, TTC7A, TTLL7, TTYH1, TTYH2, TTYH3, TUBG2, TUBGCP2, TUBGCP6, TUG1, TYK2, TYMP, TYRO3, U2SURP, UACA, UBA1, UBA3, UBA6, UBAC1, UBALD1, UBAP2L, UBE2D3, UBE2G2, UBE2I, UBE2Z, UBE3B, UBE4A, UBR4, UBR5, UCKL1, ULK1, ULK3, UNC13B, UNC45A, UNC50, UNC5A, UNC5B, UNK, UPF3A, UPP1, UQCC1, UQCRC2, USP19, USP21, USP40, USP48, USP54, VARS2, VEGFA, VGLL4, VPS13C, VPS13D, VPS16, VPS51, VPS52, VPS9D1, VSTM2B, WDR13, WDR18, WDR19, WDR5, WDR59, WDR6, WDR75, WHRN, WNK2, WRNIP1, XAF1, XPO1, XPO6, YARS1, YIF1B, YME1L1, YTHDC1, YY1AP1, ZBED5, ZC3H11A, ZC3H18, ZDHHC11, ZDHHC11B, ZDHHC8, ZFAND5, ZFC3H1, ZFP36, ZFP36L1, ZFP36L2, ZFTRAF1, ZFYVE16, ZFYVE19, ZFYVE21, ZFYVE27, ZKSCAN1, ZMAT1, ZMYM3, ZMYND8, ZNF189, ZNF207, ZNF276, ZNF280D, ZNF302, ZNF318, ZNF320, ZNF326, ZNF397, ZNF444, ZNF445, ZNF471, ZNF532, ZNF638, ZNF644, ZNF652, ZNF692, ZNF775, ZNF83, ZNF875, ZNF91, ZSWIM6, ZSWIM8, ZXDC, ZYX
